Paper: PMC8581052
Source: Rummagene, which extracts columns of genes from supplementary tables. Genes are given as human symbols even where the study used another organism, and not in the table's order.

Column: mmc3.xls-DE_genes_patients-vs-controls-Gene_name
Caption: < 0.01, and ∗∗∗p < 0.001. See also Figures S1, S4, Tables S2, and **S3**  Table S3. Differentially expressed genes
Genes (913): A4GALT ABCA10 ABCA12 ABCA5 ABCB1 ABCC3 ABCC9 ABI3BP ABLIM3 ACAN ACKR3 ACSM3 ACTA2 ACTBL2 ACVRL1 ADAMTS15 ADAMTS2 ADAMTS5 ADAMTS6 ADGRB1 ADGRD1 ADGRE5 ADGRF4 ADGRG6 ADM AEBP1 AFAP1L1 AFP AGTR1 AHR AIF1L AKAP12 AKAP9 AKR7L ALDH1A2 ALDH8A1 ALOX5AP ALS2CL AMDHD2 AMPD3 AMTN AMZ1 ANGPTL4 ANKDD1B ANKRD1 ANKRD18A ANKRD30B ANO1 ANO7 ANXA3 ANXA8 ANXA8L1 AOX1 APCDD1L APLN APOBEC3G APOD APOL3 APOL6 AREG ARFGEF3 ARHGAP20 ARHGAP24 ARHGAP27 ARHGAP45 ARHGAP8 ARHGAP9 ARHGEF28 ARMH1 ARSJ ASPHD1 ASPN ATP13A2 ATP2B3 ATP6V0A4 ATP8A2 AUNIP B3GALT1 B3GALT2 B3GALT4 B3GNT4 BAAT BAMBI BARX1 BDH1 BEND5 BEST3 BGN BHLHE40 BICDL1 BIRC3 BIRC7 BMPER BNC1 BNIP3 C1orf21 C2orf66 C3 C3orf70 C5AR1 C5orf46 CA9 CACNA1A CACNA2D3 CADM1 CADM4 CALB2 CALCR CALHM2 CAMK2D CAMSAP3 CARD11 CCDC148 CCDC198 CCDC3 CCDC88C CCDC9B CCN2 CCN4 CCNA1 CCNO CD163L1 CD200 CD24 CD248 CD274 CD302 CD4 CD40 CD70 CDC42EP5 CDC50B CDCP1 CDH17 CDH4 CDH5 CDS1 CEACAM19 CENPH CFAP251 CFAP44 CFAP58 CFAP70 CFAP96 CFTR CGAS CGN CHD5 CHGB CHMP4C CHRNA10 CHST1 CHSY3 CITED4 CLCA2 CLDN1 CLDN11 CLDN2 CLDN6 CLMB CMKLR1 CNIH3 CNKSR1 CNNM1 CNTN5 CNTNAP3 CNTNAP3B COL12A1 COL15A1 COL19A1 COL21A1 COL24A1 COL25A1 COL26A1 COL3A1 COL5A3 COL6A1 COL6A2 COL6A3 CORO1A COXFA4L2 COXFA4L3 CPA4 CPNE7 CPS1 CRACR2B CRLF1 CRYAB CRYBG1 CSMD2 CSMD3 CSPG5 CTTNBP2 CUBN CXADR CXCL5 CYP26B1 CYP27B1 CYP2S1 CYP4X1 CYS1 CYTH3 CYTIP DAAM2 DAPK2 DAW1 DBP DCAF4L1 DCBLD1 DCN DEF6 DGKI DHRS2 DHX58 DMD DMTN DNAH11 DNAH12 DNAH5 DNAJC22 DNER DNM3 DOCK2 DOCK3 DOK3 DPF3 DPP4 DPY19L2 DRC11 DRP2 DUSP15 DUSP4 DYNC1I1 DYSF E2F7 EBF1 EBF4 EBI3 ECHDC2 ECM2 EDN1 EDNRA EEF1A2 EFCAB13 EFS EGF EGFL6 ELF3 ELFN2 ELMO1 EMCN EMILIN2 EMP1 ENC1 ENO2 ENTREP1 EPCAM EPHA5 EPHA7 EPHB3 EPHX4 EPS8 EPS8L2 ERC2 ERCC6 EREG ERFE ERG ERICH5 ERMN ESAM ESYT3 ETV1 EXTL1 EZR F11R F3 FAAP24 FABP3 FADS2 FAM110C FAM149A FAM153A FAM50B FAP FBLL1 FBLN1 FBLN2 FBLN5 FBN2 FBXL16 FBXW10B FERMT1 FES FGD5 FGF11 FHL1 FIBIN FILIP1 FLG FLRT3 FLT1 FMNL1 FNDC1 FNDC11 FOXA1 FOXC1 FOXL2 FOXL2NB FOXO6 FOXP2 FOXS1 FRK FSCN2 FZD4 FZD5 G0S2 GABRA5 GAD1 GADD45G GALNT14 GALNT15 GALNT3 GALNT6 GAP43 GARIN1A GAS1 GAS6 GATA3 GCNT2 GDNF GFOD1 GGT5 GHR GJB2 GKAP1 GNAZ GOLGA8A GOLGA8B GPC6 GPR146 GPR39 GPR68 GPRC5A GPRIN3 GRB7 GREM1 GRIK5 GSG1 GUCY1A2 GUCY1B1 GYS1 H1-0 H2AC6 H2AJ H3C10 H3C6 H4C8 HAAO HAS3 HAUS4 HBEGF HCN1 HCN4 HECA HECW1 HEY2 HGF HKDC1 HLX HSBP1L1 HSD17B6 HSPA12A HSPA2 HSPB6 HTR1D HTR2B ICAM5 IFI44 IFITM1 IFITM2 IFITM3 IFNE IGFBP3 IGFBP6 IGFBPL1 IGFL4 IGFN1 IL12A IL17D IL1A IL1R1 IL2RB IL33 IL34 IL6 INHBB INKA1 IRAK3 IRF5 ISL2 ISM2 ITGA1 ITGA2 ITGA6 ITGB3 ITPR1 IZUMO4 JAG1 JAG2 JAKMIP3 JPH1 JUP KAZALD1 KCNB2 KCNH1 KCNJ16 KCNJ2 KCNJ3 KCNJ8 KCNK3 KCNMA1 KCNMB1 KCNQ5 KCNS1 KCNS3 KCTD4 KCTD8 KDR KIAA1755 KIF21A KIF5A KITLG KLF2 KLF4 KLF9 KLHDC7B KLHL30 KMO KRT14 KRT15 KRT16 KRT19 KRT79 KRT86 KRTAP2-3 L1CAM L1TD1 LAMA2 LAMA4 LAMC2 LAMC3 LAT2 LCP1 LDB2 LDB3 LDHD LDLR LGALS9 LGR5 LHX1 LHX8 LIF LIPH LLGL2 LMO2 LPAR1 LRRC15 LRRC2 LRRC32 LRRC4C LRRC66 LSP1 LSR LTBP1 LTBP2 LTBP4 LUM LURAP1 LUZP2 LY6E LY96 LYNX1 LYPD6B LYSMD2 LYVE1 MAB21L1 MAB21L2 MAOB MAP3K1 MAP3K21 MAP3K9 MARCHF3 MAST1 MCOLN2 MCOLN3 MCTP1 MCTP2 MEDAG MEOX1 MFAP4 MGAM MGAT4C MGAT5B MGP MID1IP1 MLPH MMP1 MMP15 MMP16 MMP23B MMP24 MMP28 MMP7 MMRN2 MNMIP1 MOB3B MOV10L1 MPP7 MPZL3 MRAP2 MROH8 MSX2 MT-ATP6 MT-ATP8 MT-CO2 MT-CO3 MT-CYB MT-ND1 MT-ND2 MT-ND3 MT1E MT1X MT2A MTUS1 MUC19 MYBL1 MYCT1 MYO15B MYO5B MYO5C MYRF N4BP3 NABP1 NCAM1 NCF2 NDNF NDRG1 NEFL NEK10 NETO1 NEURL1B NFE2L3 NFIA NFKBIZ NGF NID2 NKAIN4 NOG NOTCH3 NPFFR2 NPPB NPR3 NPY1R NR2F1 NR4A1 NRG1 NRN1 NRXN2 NRXN3 NSG1 NT5M NTF4 NTN4 NUDT14 NXF3 NXPH3 OCIAD2 OLFM2 OLFML2A OLFML2B OMD ONECUT2 OPCML OPLAH OPRL1 OSCAR OSR2 OVCH2 OXTR P2RX5 PAPPA2 PARD6B PCDH1 PCDH18 PCDHGA10 PCDHGA7 PCDHGA8 PCDHGB4 PCOLCE PCSK9 PDE11A PDE3A PDE5A PDE6B PDE7B PDGFB PDGFRA PDGFRB PEAR1 PEG3 PENK PFKFB4 PHACTR1 PHETA2 PIEZO2 PIK3CD PITPNM3 PKDCC PKIA PLA2G4A PLAAT3 PLAC8L1 PLAC9 PLCB4 PLCD1 PLCE1 PLCH2 PLCL1 PLCXD2 PLEK2 PLEKHH1 PLEKHN1 PLPP4 PLPPR4 PLS1 PLSCR4 PLXDC1 PODXL POPDC3 POSTN POU2F2 POU5F1 PPFIA4 PPFIBP2 PPL PPP1R14A PPP1R9A PPP4R4 PRDM16 PRKCZ PRKG1 PRR22 PRRX1 PRRX2 PRSS35 PRUNE2 PSD4 PSIP1 PTER PTGER4 PTGFR PTGIR PTGIS PTGS1 PTH1R PTHLH PTPN22 PTPRB PTPRN PTPRR PTX3 PVALB QNG1 RAB23 RAB26 RAB36 RAB3D RAB3IL1 RAB40A RAC2 RADIL RALGDS RAPSN RARB RARRES2 RASEF RASL10A RASSF7 RBM47 RCAN2 RCN3 RFLNA RFTN2 RGS16 RHOV RHPN1 RIC3 RIMKLA RIMS1 RIMS3 RIMS4 RIPK4 RIPOR3 RNF128 RNF144A RNF152 ROBO2 ROBO4 RRAD RSPO2 RSPO3 RTKN2 RUBCNL RUNDC3A RYR1 S100A4 S1PR1 S1PR3 S1PR5 SACK1G SAMD5 SASH1 SBSPON SCARF1 SCN5A SCRG1 SCUBE3 SDC2 SEC11C SEC14L6 SELPLG SEMA3F SEMA5A SEMA7A SEPTIN5 SERPINB7 SERPINB8 SERPINE2 SERPINF1 SERPING1 SESTD1 SFRP2 SGCG SGK1 SH2D3C SH2D5 SH3RF2 SH3TC1 SHC3 SHISA3 SHOX2 SIM1 SIM2 SIRPA SIX1 SLAMF7 SLC12A6 SLC14A1 SLC15A3 SLC16A12 SLC1A4 SLC1A6 SLC22A1 SLC22A3 SLC22A4 SLC2A1 SLC2A11 SLC2A5 SLC38A4 SLC39A8 SLC4A4 SLC7A14 SLC7A4 SLC8A3 SLC9C2 SLIT2 SLITRK5 SMIM10L2B SMIM38 SNAI1 SNX10 SOD3 SPMIP1 SPMIP6 SPOCD1 SPTB SPTBN2 SPTBN5 ST3GAL5 STAC STAC3 STAT4 STAT5A STC1 STEAP2 STEAP3 STRIP2 STXBP2 SULF1 SULT1A1 SULT1C2 SULT1E1 SUMO4 SYNDIG1 SYNE3 SYNPO2L SYT12 SYT14 SYT7 SYTL5 TAF7L TAGLN3 TBC1D12 TBX15 TBX2 TBX3 TBXAS1 TCIM TEK TENM2 TET1 TEX11 TFAP2B TFEC TGFA TGM2 THEM6 TIMP1 TIPE3 TLL2 TMEFF2 TMEM132D TMEM144 TMEM154 TMEM178A TMEM178B TMEM184A TMEM200B TMEM236 TMEM26 TMEM37 TMEM40 TMEM51 TMEM74B TMEM92 TMSB15A TNC TNFAIP2 TNFRSF10D TNFRSF21 TNN TNNT2 TNXB TOGARAM2 TOR4A TOX TPX2 TRIB2 TRIL TRIM14 TRIM58 TRIM71 TRPA1 TRPV1 TSGA10 TSPAN14 TTC39B TUBA4A TUBB3 TXNIP TXNRD2 TYMP UAP1L1 UBA7 UCP2 UCP3 UGT2A3 UGT8 UNC5B UNC79 USP18 USP43 VCAM1 VGF VIPR1 VNN1 WIPF1 WNK4 WNT2B WNT5A WWC1 XDH XKR4 ZBED6 ZBTB10 ZDHHC11 ZDHHC17 ZEB2 ZFP36L2 ZFP41 ZGLP1 ZNF117 ZNF124 ZNF132 ZNF215 ZNF467 ZNF501 ZNF558 ZNF704 ZNF789 ZPLD1 ZSWIM5

Column: mmc3.xls-DE_genes_patients-vs-controls-Gene_ID
Caption: < 0.01, and ∗∗∗p < 0.001. See also Figures S1, S4, Tables S2, and **S3**  Table S3. Differentially expressed genes
Genes (905): A4GALT ABCA10 ABCA12 ABCA5 ABCB1 ABCC3 ABCC9 ABI3BP ABLIM3 ACAN ACKR3 ACSM3 ACTA2 ACTBL2 ACVRL1 ADAMTS15 ADAMTS2 ADAMTS5 ADAMTS6 ADGRB1 ADGRD1 ADGRE5 ADGRF4 ADGRG6 ADM AEBP1 AFAP1L1 AFP AGTR1 AHR AIF1L AKAP12 AKAP9 AKR7L ALDH1A2 ALDH8A1 ALOX5AP ALS2CL AMDHD2 AMPD3 AMTN AMZ1 ANGPTL4 ANKDD1B ANKRD1 ANKRD18A ANKRD30B ANO1 ANO7 ANXA3 ANXA8 ANXA8L1 AOX1 APCDD1L APLN APOBEC3G APOD APOL3 APOL6 AREG ARFGEF3 ARHGAP20 ARHGAP24 ARHGAP27 ARHGAP45 ARHGAP8 ARHGAP9 ARHGEF28 ARMH1 ARSJ ASPHD1 ASPN ATP13A2 ATP2B3 ATP6V0A4 ATP8A2 AUNIP B3GALT1 B3GALT2 B3GALT4 B3GNT4 BAAT BAMBI BARX1 BDH1 BEND5 BEST3 BGN BICDL1 BIRC3 BIRC7 BMPER BNC1 BNIP3 C1orf21 C2orf66 C3 C3orf70 C5AR1 C5orf46 CA9 CACNA1A CACNA2D3 CADM1 CADM4 CALB2 CALCR CALHM2 CAMK2D CAMSAP3 CARD11 CCDC148 CCDC198 CCDC3 CCDC88C CCDC9B CCN2 CCN4 CCNA1 CCNO CD163L1 CD200 CD24 CD248 CD274 CD302 CD4 CD40 CD70 CDC42EP5 CDC50B CDCP1 CDH17 CDH4 CDH5 CDS1 CEACAM19 CENPH CFAP251 CFAP44 CFAP58 CFAP70 CFAP96 CFTR CGAS CGN CHD5 CHGB CHMP4C CHRNA10 CHST1 CHSY3 CITED4 CLCA2 CLDN1 CLDN11 CLDN2 CLDN6 CLMB CMKLR1 CNIH3 CNKSR1 CNNM1 CNTN5 CNTNAP3 CNTNAP3B COL12A1 COL15A1 COL19A1 COL21A1 COL24A1 COL25A1 COL26A1 COL3A1 COL5A3 COL6A1 COL6A2 COL6A3 CORO1A COXFA4L2 COXFA4L3 CPA4 CPNE7 CPS1 CRACR2B CRLF1 CRYAB CRYBG1 CSMD2 CSMD3 CSPG5 CTTNBP2 CUBN CXADR CXCL5 CYP26B1 CYP27B1 CYP2S1 CYP4X1 CYS1 CYTH3 CYTIP DAAM2 DAPK2 DAW1 DBP DCAF4L1 DCBLD1 DCN DEF6 DGKI DHRS2 DHX58 DMD DMTN DNAH11 DNAH12 DNAH5 DNAJC22 DNER DNM3 DOCK2 DOCK3 DOK3 DPF3 DPP4 DPY19L2 DRC11 DRP2 DUSP15 DUSP4 DYNC1I1 DYSF E2F7 EBF1 EBF4 EBI3 ECHDC2 ECM2 EDN1 EDNRA EEF1A2 EFCAB13 EFS EGF EGFL6 ELF3 ELFN2 ELMO1 EMCN EMILIN2 EMP1 ENC1 ENO2 ENTREP1 EPCAM EPHA5 EPHA7 EPHB3 EPHX4 EPS8 EPS8L2 ERC2 ERCC6 EREG ERFE ERG ERICH5 ERMN ESAM ESYT3 ETV1 EXTL1 EZR F11R F3 FAAP24 FABP3 FADS2 FAM110C FAM149A FAM153A FAM50B FAP FBLL1 FBLN1 FBLN2 FBLN5 FBN2 FBXL16 FBXW10B FERMT1 FES FGD5 FGF11 FHL1 FIBIN FILIP1 FLG FLRT3 FLT1 FMNL1 FNDC1 FNDC11 FOXA1 FOXC1 FOXL2 FOXL2NB FOXO6 FOXP2 FOXS1 FRK FSCN2 FZD4 FZD5 G0S2 GABRA5 GAD1 GADD45G GALNT14 GALNT15 GALNT3 GALNT6 GAP43 GARIN1A GAS1 GAS6 GATA3 GCNT2 GDNF GFOD1 GGT5 GHR GJB2 GKAP1 GNAZ GOLGA8A GOLGA8B GPC6 GPR146 GPR39 GPR68 GPRC5A GPRIN3 GRB7 GREM1 GRIK5 GSG1 GUCY1A2 GUCY1B1 GYS1 H1-0 H2AC6 H2AJ H2BC4 H3C10 H3C6 H4C8 HAAO HAS3 HAUS4 HBEGF HCN1 HCN4 HECA HECW1 HEY2 HGF HKDC1 HLX HSBP1L1 HSD17B6 HSPA12A HSPA2 HSPB6 HTR1D HTR2B ICAM5 IFI44 IFITM1 IFITM2 IFITM3 IFNE IGFBP3 IGFBP6 IGFBPL1 IGFL4 IGFN1 IL12A IL17D IL1A IL1R1 IL2RB IL33 IL34 IL6 INHBB INKA1 IRAK3 IRF5 ISL2 ISM2 ITGA1 ITGA2 ITGA6 ITGB3 ITPR1 IZUMO4 JAG1 JAG2 JAKMIP3 JPH1 JUP KAZALD1 KCNB2 KCNH1 KCNJ16 KCNJ2 KCNJ3 KCNJ8 KCNK3 KCNMA1 KCNMB1 KCNQ5 KCNS1 KCNS3 KCTD4 KCTD8 KDR KIAA1755 KIF21A KIF5A KITLG KLF2 KLF4 KLF9 KLHDC7B KLHL30 KMO KRT14 KRT15 KRT16 KRT19 KRT79 KRT86 KRTAP2-3 L1CAM L1TD1 LAMA2 LAMA4 LAMC2 LAMC3 LAT2 LCP1 LDB2 LDB3 LDHD LDLR LGALS9 LGR5 LHX1 LHX8 LIF LIPH LLGL2 LMO2 LOC102724428 LPAR1 LRRC15 LRRC2 LRRC32 LRRC4C LRRC66 LSP1 LSR LTBP1 LTBP2 LTBP4 LUM LURAP1 LUZP2 LY6E LY96 LYNX1 LYPD6B LYSMD2 LYVE1 MAB21L1 MAB21L2 MAOB MAP3K1 MAP3K21 MAP3K9 MARCHF3 MAST1 MCOLN2 MCOLN3 MCTP1 MCTP2 MEDAG MEOX1 MFAP4 MGAM MGAT4C MGAT5B MGP MID1IP1 MLPH MMP1 MMP15 MMP16 MMP23B MMP24 MMP28 MMP7 MMRN2 MNMIP1 MOB3B MOV10L1 MPP7 MPZL3 MRAP2 MROH8 MSX2 MT1E MT1X MT2A MTUS1 MUC19 MYBL1 MYCT1 MYO15B MYO5B MYO5C MYRF N4BP3 NABP1 NCAM1 NCF2 NDNF NDRG1 NEFL NEK10 NETO1 NEURL1B NFE2L3 NFIA NFKBIZ NGF NID2 NKAIN4 NOG NOTCH3 NPFFR2 NPPB NPR3 NPY1R NR2F1 NR4A1 NRG1 NRN1 NRXN2 NRXN3 NSG1 NT5M NTF4 NTN4 NUDT14 NXF3 NXPH3 OCIAD2 OLFM2 OLFML2A OLFML2B OMD ONECUT2 OPCML OPLAH OPRL1 OSCAR OSR2 OVCH2 OXTR P2RX5 PAPPA2 PARD6B PCDH1 PCDH18 PCDHGA10 PCDHGA7 PCDHGA8 PCDHGB4 PCOLCE PCSK9 PDE11A PDE3A PDE5A PDE6B PDE7B PDGFB PDGFRA PDGFRB PEAR1 PEG3 PENK PFKFB4 PHACTR1 PHETA2 PIEZO2 PIK3CD PITPNM3 PKDCC PKIA PLA2G4A PLAAT3 PLAC8L1 PLAC9 PLCB4 PLCD1 PLCE1 PLCH2 PLCL1 PLCXD2 PLEK2 PLEKHH1 PLEKHN1 PLPP4 PLPPR4 PLS1 PLSCR4 PLXDC1 PODXL POPDC3 POSTN POU2F2 POU5F1 PPFIA4 PPFIBP2 PPL PPP1R14A PPP1R9A PPP4R4 PRDM16 PRKCZ PRKG1 PRR22 PRRX1 PRRX2 PRSS35 PRUNE2 PSD4 PSIP1 PTER PTGER4 PTGFR PTGIR PTGIS PTGS1 PTH1R PTHLH PTPN22 PTPRB PTPRN PTPRR PTX3 PVALB QNG1 RAB23 RAB26 RAB36 RAB3D RAB3IL1 RAB40A RAC2 RADIL RALGDS RAPSN RARB RARRES2 RASEF RASL10A RASSF7 RBM47 RCAN2 RCN3 RFTN2 RGS16 RHOV RHPN1 RIC3 RIMKLA RIMS1 RIMS3 RIMS4 RIPK4 RIPOR3 RNF128 RNF144A RNF152 ROBO2 ROBO4 RRAD RSPO2 RSPO3 RTKN2 RUBCNL RUNDC3A RYR1 S100A4 S1PR1 S1PR3 S1PR5 SACK1G SAMD5 SASH1 SBSPON SCARF1 SCN5A SCRG1 SCUBE3 SDC2 SEC11C SEC14L6 SELPLG SEMA3F SEMA5A SEMA7A SEPTIN5 SERPINB7 SERPINB8 SERPINE2 SERPINF1 SERPING1 SESTD1 SFRP2 SGCG SGK1 SH2D3C SH2D5 SH3RF2 SH3TC1 SHC3 SHISA3 SHOX2 SIM1 SIM2 SIRPA SIX1 SLAMF7 SLC12A6 SLC14A1 SLC15A3 SLC16A12 SLC1A4 SLC1A6 SLC22A1 SLC22A3 SLC22A4 SLC2A1 SLC2A11 SLC2A5 SLC38A4 SLC39A8 SLC4A4 SLC7A14 SLC7A4 SLC8A3 SLC9C2 SLIT2 SLITRK5 SMIM10L2B SMIM38 SNAI1 SNX10 SOD3 SPMIP1 SPMIP6 SPOCD1 SPTB SPTBN2 SPTBN5 ST3GAL5 STAC STAC3 STAT4 STAT5A STC1 STEAP2 STEAP3 STRIP2 STXBP2 SULF1 SULT1A1 SULT1C2 SULT1E1 SUMO4 SYNDIG1 SYNE3 SYNPO2L SYT12 SYT14 SYT15B SYT7 SYTL5 TAF7L TAGLN3 TBC1D12 TBX15 TBX2 TBX3 TBXAS1 TCIM TEK TENM2 TET1 TEX11 TFAP2B TFEC TGFA TGM2 THEM6 TIMP1 TIPE3 TLL2 TMEFF2 TMEM132D TMEM144 TMEM154 TMEM178A TMEM178B TMEM184A TMEM200B TMEM236 TMEM26 TMEM37 TMEM40 TMEM51 TMEM74B TMEM92 TMSB15A TNC TNFAIP2 TNFRSF10D TNFRSF21 TNN TNNT2 TNXB TOGARAM2 TOR4A TOX TPX2 TRIB2 TRIL TRIM14 TRIM58 TRIM71 TRPA1 TRPV1 TSGA10 TSPAN14 TTC39B TUBA4A TUBB3 TXNIP TXNRD2 TYMP UAP1L1 UBA7 UCP2 UCP3 UGT2A3 UGT8 UNC5B UNC79 USP18 USP43 VCAM1 VGF VIPR1 VNN1 WIPF1 WNK4 WNT2B WNT5A WWC1 XDH XKR4 ZBED6 ZBTB10 ZDHHC11 ZDHHC17 ZEB2 ZFP36L2 ZFP41 ZGLP1 ZNF124 ZNF132 ZNF215 ZNF467 ZNF501 ZNF558 ZNF704 ZNF789 ZPLD1 ZSWIM5

Column: mmc2.xls-DE_genes_grouped_by_pathway-fun-Unnamed_1
Caption: analyses revealed altered expression levels of genes related to oxidative stress in FTD3 astrocytes (**Table S2**)  Table S2. Selected differentially expressed genes
Genes (58): ACKR3 AKAP12 APOD AREG ATP13A2 BDH1 BIRC3 BNIP3 C3 C5AR1 CARD11 CD40 CXCL5 DCN DNM3 EDN1 EMP1 ENO2 EPHA7 FBLN5 FZD5 GAD1 GAS6 GYS1 HTR2B IL17D IL1R1 IL6 JAG1 KDR LIF LY96 MAP3K1 MAP3K9 MT-ATP6 MT-ATP8 MT-CO2 MT-CO3 MT-CYB MT-ND1 MT-ND2 MT-ND3 MT1X MTUS1 PIK3CD PTX3 S1PR3 SERPING1 SIRPA SLC16A12 SLC2A1 SLC2A11 SLC2A5 SOD3 TMEM178A TXNRD2 VCAM1 WNT2B

Column: mmc2.xls-DE_genes_grouped_by_pathway-fun-Unnamed_2
Caption: analyses revealed altered expression levels of genes related to oxidative stress in FTD3 astrocytes (**Table S2**)  Table S2. Selected differentially expressed genes
Genes (50): ACKR3 AKAP12 APOD AREG ATP13A2 BDH1 BIRC3 BNIP3 C3 C5AR1 CARD11 CD40 CXCL5 DCN DNM3 EDN1 EMP1 ENO2 EPHA7 FBLN5 FZD5 GAD1 GAS6 GYS1 HTR2B IL17D IL1R1 IL6 JAG1 KDR LIF LY96 MAP3K1 MAP3K9 MT1X MTUS1 PIK3CD PTX3 S1PR3 SERPING1 SIRPA SLC16A12 SLC2A1 SLC2A11 SLC2A5 SOD3 TMEM178A TXNRD2 VCAM1 WNT2B

Column: mmc2.xls-Apoptosis-associated_DE_gene-Unnamed_1; mmc2.xls-Apoptosis-associated_DE_gene-Unnamed_2
Caption: analyses revealed altered expression levels of genes related to oxidative stress in FTD3 astrocytes (**Table S2**)  Table S2. Selected differentially expressed genes
Genes (122): ACKR3 ADM AHR AKAP12 ALDH1A2 ANGPTL4 ANKRD1 BIRC3 BIRC7 BNIP3 C5AR1 CADM1 CALHM2 CAMK2D CARD11 CD24 CD248 CD274 CD40 CD70 CORO1A CRLF1 CRYAB DAPK2 DHRS2 EDN1 EEF1A2 ELMO1 EPCAM EPHA7 ERCC6 F3 FAP FOXA1 FOXC1 FOXL2 FZD5 G0S2 GABRA5 GADD45G GAS1 GAS6 GATA3 GDNF GREM1 GRIK5 H1-0 HEY2 HGF HSPB6 HTR2B IGFBP3 IL12A IL1A IL2RB IL33 IL6 INHBB IRF5 ITGA1 ITGA6 ITPR1 JAG2 KCNMA1 KDR KITLG KLF4 LGALS9 LPAR1 LY96 MAP3K9 MSX2 NDNF NDRG1 NEFL NGF NOG NSG1 NTF4 PCSK9 PDE3A PDGFRB PEG3 PIK3CD PLEKHN1 PRKCZ PRUNE2 PTGFR PTGIS RAPSN RARB RASSF7 RNF152 ROBO2 RTKN2 SEMA5A SFRP2 SGK1 SH3RF2 SIX1 SLIT2 SNAI1 STEAP3 SULF1 TBX3 TCIM TEK TEX11 TFAP2B TGM2 TIMP1 TIPE3 TNFRSF10D TNFRSF21 TPX2 TRPV1 TXNIP UNC5B VNN1 WNT5A XDH XKR4

Column: mmc2.xls-Apoptosis-associated_DE_gene-Unnamed_5
Caption: analyses revealed altered expression levels of genes related to oxidative stress in FTD3 astrocytes (**Table S2**)  Table S2. Selected differentially expressed genes
Genes (238): ACTN2 ADCYAP1 ADORA1 ADRA1A AGAP2 ALK AMIGO2 ANGPT1 ANXA1 AQP1 ARHGAP10 ARHGEF26 ARHGEF5 ASCL1 ATCAY AURKB AVEN AXL B4GALT1 BCL11B BCL2 BIRC5 BMP7 BMPR1B BRSK2 BUB1B CAMK2A CARD11 CASP4 CAT CAV1 CD24 CD248 CD74 CDC42 CDK1 CDK5R1 CDKN2A CECR2 CHI3L1 CHL1 CIT CLCF1 CLU CNR1 CNTFR COL2A1 COMP CORO1A CREB3L1 CRLF1 CSRNP3 CTSZ CXCL12 CXCR4 DAB2 DCC DIO3 DLC1 DLL1 DPF1 DRAXIN E2F2 EDNRB ELMO1 EN1 EN2 ERBB4 ERO1A EVA1A F2R FAP FGD4 FGFR2 FHL2 FOSL1 FOXB1 FOXC1 FOXC2 FZD3 GABRB2 GABRB3 GADD45G GAPDH GATA6 GDF10 GDF15 GDF6 GDNF GLS2 GREM1 GRID2 GRIK5 GRIN1 GRIN2A GRM4 HCLS1 HIF1A HMGA2 HNF1B HRK HSPB6 ID3 IER3 IFI27 IGFBP3 IL7R INHBA INPP5D ITGA1 ITGA5 ITGA6 ITGB1 KCNB1 KCNIP3 KIF14 KLF4 KRT18 KRT8 LDHA LGALS1 LIMS2 LMNA LOX LRP2 LTBR LYN MAL MAP2K6 MAPK8IP1 MAPK8IP2 MAPT MCF2L MECOM MYBL2 NDRG1 NEFL NES NEURL1 NGEF NGF NKX3-2 NOX4 NPY5R NR4A3 NSG1 NTF3 NTN1 NTRK2 NTRK3 NTSR1 P4HB PAK3 PAK5 PAK6 PAX3 PAX7 PDE1B PDGFRB PDK4 PDPN PEG10 PERP PLAUR PLEKHN1 PNMA3 POU3F4 POU4F1 POU4F2 PPARGC1A PPP1R13L PPP2R2B PREX1 PRKCB PRKCG PRLR PRUNE2 PTGFR PTGS2 PTN PTPRZ1 PYCARD RASSF2 RGCC RNF157 ROBO2 RYR2 S100B SCN2A SEMA4D SEMA6A SERPINE1 SFRP2 SIK1 SIX1 SIX4 SLC30A10 SLIT2 SNAI2 SOCS2 SOX2 SOX8 SP100 SRGN ST18 STK17B SULF1 TBX1 TBX3 TCIRG1 TEK TGFB1 TGFBR2 TGM2 THBS1 TIMP1 TLR4 TNFAIP8 TNFRSF10D TOP2A TOX3 TPD52L1 TRADD TSLP UACA UNC5A UNC5B UNC5C UNC5D VAV3 VDR VSTM2L WNT4 WNT7A XDH XKR4 XKR7 ZBTB16

Column: mmc2.xls-Apoptosis-associated_DE_gene-Unnamed_6
Caption: analyses revealed altered expression levels of genes related to oxidative stress in FTD3 astrocytes (**Table S2**)  Table S2. Selected differentially expressed genes
Genes (237): ACTN2 ADCYAP1 ADORA1 ADRA1A AGAP2 ALK AMIGO2 ANGPT1 ANXA1 AQP1 ARHGAP10 ARHGEF26 ARHGEF5 ASCL1 ATCAY AURKB AVEN AXL B4GALT1 BCL11B BCL2 BIRC5 BMP7 BMPR1B BRSK2 BUB1B CAMK2A CARD11 CASP4 CAT CAV1 CD24 CD248 CD74 CDC42 CDK1 CDK5R1 CDKN2A CECR2 CHI3L1 CHL1 CIT CLCF1 CLU CNR1 CNTFR COL2A1 COMP CORO1A CREB3L1 CRLF1 CSRNP3 CTSZ CXCL12 CXCR4 DAB2 DCC DIO3 DLC1 DLL1 DPF1 DRAXIN E2F2 EDNRB ELMO1 EN1 EN2 ERBB4 ERO1A EVA1A F2R FAP FGD4 FGFR2 FHL2 FOSL1 FOXB1 FOXC1 FOXC2 FZD3 GABRB2 GABRB3 GADD45G GAPDH GATA6 GDF10 GDF15 GDF6 GDNF GLS2 GREM1 GRID2 GRIK5 GRIN1 GRIN2A GRM4 HCLS1 HIF1A HMGA2 HNF1B HRK HSPB6 ID3 IER3 IFI27 IGFBP3 IL7R INHBA INPP5D ITGA1 ITGA5 ITGA6 ITGB1 KCNB1 KCNIP3 KIF14 KLF4 KRT18 KRT8 LDHA LGALS1 LIMS2 LMNA LOX LRP2 LTBR LYN MAL MAP2K6 MAPK8IP1 MAPK8IP2 MAPT MCF2L MECOM MYBL2 NDRG1 NEFL NES NEURL1 NGEF NGF NKX3-2 NOX4 NPY5R NR4A3 NSG1 NTF3 NTN1 NTRK2 NTRK3 NTSR1 P4HB PAK3 PAK5 PAX3 PAX7 PDE1B PDGFRB PDK4 PDPN PEG10 PERP PLAUR PLEKHN1 PNMA3 POU3F4 POU4F1 POU4F2 PPARGC1A PPP1R13L PPP2R2B PREX1 PRKCB PRKCG PRLR PRUNE2 PTGFR PTGS2 PTN PTPRZ1 PYCARD RASSF2 RGCC RNF157 ROBO2 RYR2 S100B SCN2A SEMA4D SEMA6A SERPINE1 SFRP2 SIK1 SIX1 SIX4 SLC30A10 SLIT2 SNAI2 SOCS2 SOX2 SOX8 SP100 SRGN ST18 STK17B SULF1 TBX1 TBX3 TCIRG1 TEK TGFB1 TGFBR2 TGM2 THBS1 TIMP1 TLR4 TNFAIP8 TNFRSF10D TOP2A TOX3 TPD52L1 TRADD TSLP UACA UNC5A UNC5B UNC5C UNC5D VAV3 VDR VSTM2L WNT4 WNT7A XDH XKR4 XKR7 ZBTB16

Column: mmc2.xls-Mitochondria-associated_DE_gene-Unnamed_1
Caption: analyses revealed altered expression levels of genes related to oxidative stress in FTD3 astrocytes (**Table S2**)  Table S2. Selected differentially expressed genes
Genes (39): ACSM3 BDH1 BNIP3 COXFA4L2 COXFA4L3 CPS1 CRYAB CYP27B1 DHRS2 ECHDC2 G0S2 GAP43 HKDC1 KMO LDHD MAOB MT-ATP6 MT-ATP8 MT-CO2 MT-CO3 MT-CYB MT-ND1 MT-ND2 MT-ND3 MTUS1 NT5M PLA2G4A PLEKHN1 POU5F1 PPL SGK1 SLC22A4 SLC8A3 TGM2 TRIM14 TXNIP TXNRD2 UCP2 UCP3

Column: mmc2.xls-Mitochondria-associated_DE_gene-Unnamed_2
Caption: analyses revealed altered expression levels of genes related to oxidative stress in FTD3 astrocytes (**Table S2**)  Table S2. Selected differentially expressed genes
Genes (31): ACSM3 BDH1 BNIP3 COXFA4L2 COXFA4L3 CPS1 CRYAB CYP27B1 DHRS2 ECHDC2 G0S2 GAP43 HKDC1 KMO LDHD MAOB MTUS1 NT5M PLA2G4A PLEKHN1 POU5F1 PPL SGK1 SLC22A4 SLC8A3 TGM2 TRIM14 TXNIP TXNRD2 UCP2 UCP3

Column: mmc2.xls-Lysosome-associated_DE_genes-Unnamed_1; mmc2.xls-Lysosome-associated_DE_genes-Unnamed_2
Caption: analyses revealed altered expression levels of genes related to oxidative stress in FTD3 astrocytes (**Table S2**)  Table S2. Selected differentially expressed genes
Genes (30): ABCA5 ACAN ATP13A2 BGN C3 CFTR CSPG5 CUBN DCN EEF1A2 FRK GPC6 IFITM3 LDLR LUM MARCHF3 MCOLN2 MCOLN3 NCF2 NSG1 OMD PCSK9 PDGFRB RAB3D RNF152 SDC2 SLC7A14 STXBP2 SYT7 VNN1

Column: mmc2.xls-Endosome-associated_DE_genes-Unnamed_1; mmc2.xls-Endosome-associated_DE_genes-Unnamed_2
Caption: analyses revealed altered expression levels of genes related to oxidative stress in FTD3 astrocytes (**Table S2**)  Table S2. Selected differentially expressed genes
Genes (51): ABCA5 ACKR3 ANXA8 ATP13A2 ATP6V0A4 ATP8A2 CD274 CD4 CFTR CHMP4C CUBN CYTIP DNER DYNC1I1 DYSF EZR FGD5 FLT1 FZD5 HSD17B6 IFITM3 IL12A IL2RB KCNH1 KDR LDLR LPAR1 LY96 MARCHF3 MCOLN2 MCOLN3 MCTP1 NDRG1 NEURL1B NSG1 OCIAD2 PCSK9 PRKCZ PTPRN RAB23 RAB3D RHOV RNF128 RNF144A S1PR1 SNX10 STEAP2 STEAP3 SYNDIG1 TMEM184A VCAM1
